Paper: PMC10351674
Gene lists read by software from the paper's tables and supplementary files (Rummagene). Names were converted to human gene symbols, whatever the organism studied; row order is not kept.

Column: ACN3-10-1170-s005.docx-1-Gene
Caption: of all reagents and chemicals are provided in Supplementary materials and methods and Table **S3**  Table S3  Click here for additional data file
Genes (12): GAD1, GAPDH, GFAP, HES5, ID1, ID2, ID3, MAP2, PAX6, SLC17A7, SOX2, TUBB3
